Gene lists read by software from the paper's tables and supplementary files (Rummagene). Names were converted to human gene symbols, whatever the organism studied; row order is not kept.

Genes (1924): ADGRE3, METAP1D, MPI, CENPT, H4C14, AP4B1, CBX4, NIFK, CHD7, ST6GAL1, KLHL36, LRIF1, BACH2, SLC37A3, ATP13A3, NFATC3, CWF19L2, SLC12A2, RGPD1, SAMD3, RIGI, CDKN2D, SEPTIN6, PDCL, TP53BP1, RBKS, HOXB3, BBC3, ACTN1, MRE11, PCSK5, HIP1R, FCSK, CD79A, BTG2, PTAFR, PHIP, ING2, CCHCR1, RRBP1, ZNF570, POFUT4, TNRC6C, TMCO6, PPIE, TRMT10B, MIGA1, PDK1, DMTF1, TGFBR2, SLC2A1, HERPUD1, ZDHHC2, PDS5B, SEMA4D, MSH2, MANF, MAML2, SENP5, PTCD3, ZNF483, SZT2, ATRX, RAB37, ZNF554, SLC39A10, ADAMTS10, NADK2, ARPC5L, TAF1D, ESR2, TECPR1, PEX1, MBTD1, MID1IP1, ABHD14A, ZNF595, AUH, SPG7, NUP214, PRMT7, SERPINB9, ZNF830, PREPL, SULT1B1, METTL2B, IFIT2, TTC39B, SIRAL2, PIGN, ISYNA1, RFX3, SPN, NKTR, CEP57L1, TRAF5, XBP1, PPP1R16B, POU2F1, SLC35E3, HCST, CBFA2T2, ABHD15, AVL9, KIFAP3, MDC1, TEFM, ETS1, JAKMIP1, NAT10, AIG1, FGR, CTSC, IPCEF1, NUFIP1, ATP8B2, ANXA6, ZNF583, BOLA1, IL13RA1, NARS2, GTPBP10, SLC11A1, EPHB6, TCEAL3, GIMAP2, ZFP90, EVL, SAT2, FANCI, SMCHD1, PLSCR1, HMG20A, RHOB, FGFBP2, KIAA1586, WARS1, MED19, ACOT7, FAM120C, PTPRN2, NOL8, ZNF160, CCSER2, CCNDBP1, FANCM, MAP4K2, TGS1, SYNJ2, LAMP2, RBSN, SNRPN, ERCC6L2, TRAF2, CD247, IQGAP2, BCDIN3D, IRF8, VAMP1, TMEM41A, ZCCHC14, TMEM14A, IL12RB1, BEX2, GAB3, NHERF1, PLEKHA3, RPGR, ZNF37A, BTN3A3, SELL, TPM4, DSTYK, TCAF2, FBXO46, CCDC7, BOLA3, ARID3A, KLHL3, SAMHD1, ELK4, GATAD2A, RFTN1, CYB5D1, PRR7, OGA, HARS2, ZNF569, CERS5, MLH3, TRAF3IP2, POMC, THAP7, RWDD1, CDKAL1, PKIG, SLC16A4, NOPCHAP1, NAF1, DIS3, ADPRM, FBXO33, WDR74, SMPD1, LY6G5C, DUSP2, CEP250, CCL3L1, BCL6, INVS, TTN, MCM7, RHOF, LRBA, SLC15A4, FBF1, H2AC6, SLFN12L, ZNF827, CRYGS, GOLIM4, ADGRE2, IL24, CSNK2B, SLC40A1, S100PBP, ZNF43, SLC30A6, BCKDHB, ADAM28, SLC16A7, KIF2A, CASD1, ANKRD12, CENPC, CPLANE1, FOXP1, EPG5, ARL14EP, NKAPD1, CASTOR1, NR3C2, TCOF1, B3GALNT2, ZNF568, PALLD, ZNF701, MCM3, APOBEC3C, ATOSA, SEC22A, FCRL3, GPR18, CARD11, AXIN1, CCL4L2, ERCC6, ZNF138, SASS6, EPHX2, ARID1B, MIEN1, SLC20A1, C5orf63, HBS1L, CRAMP1, LETM1, SLC20A2, TTPAL, TMEM120B, CRIM1, NKIRAS1, CLSTN3, NUBPL, ITCH, ZNF439, ZRANB2, SARAF, ALG14, UAP1, DCAF17, CD9, CCDC50, TSPAN3, CYSLTR1, CRYBG1, ZSCAN26, LYST, MBTPS2, ADAT2, RIPOR2, EEF2K, BCL11A, NR2C1, FAM110A, C19orf12, FOXRED1, LY86, SFI1, STK4, SUPT3H, KBTBD3, RHOBTB3, PNPT1, CLK4, CCL4, RXRA, ADTRP, CPNE2, SMYD4, SMC2, PRF1, ENOSF1, PACS1, HAUS6, ATAT1, ZCRB1, GNPTAB, SRSF6, RAB3IP, APMAP, TMEM67, LMNA, BACH1, CD99, ZNF451, RAC1, ADAM10, RDH14, G2E3, RUFY2, GABPB2, EPN2, TARBP1, MAK16, NAMPT, RALGAPA1, POGLUT1, USF3, SLC26A11, TBC1D24, RLIG1, DLG1, ARID5B, HMGB2, STMN1, DSN1, LYRM7, COA1, IFITM3, ITGB3BP, ZNF197, HIF1A, BTBD9, CARMIL1, FCRL6, ZNF444, CD3D, TRIM39, ACAD11, UBE3D, ZNF473, ABI2, MTRFR, ZNF559, RCAN3, PTPN7, ZNF292, VASP, POLR3D, RGS10, ACACB, HAGHL, TXNL4B, OSBPL5, RUNX3, BKGD, ZNF7, PNN, MTR, CDK6, ACADSB, SPHK2, RNF113A, GLUL, NFIA, POLR2D, NR4A2, IL2RB, NFX1, ZCCHC7, RADX, STRIP1, LRIG2, S100A8, MPHOSPH9, WDR27, MMAB, LUC7L3, TBL1XR1, TANGO6, ZNF154, HSBP1L1, SERPINI1, RTTN, CDKN1C, DCAF4, AGBL5, IFNG, DOCK9, MPP1, RAP1B, EDRF1, DNAJA3, ZNF621, CCDC146, ZNF44, SAMD9L, ZNF254, CEP295, CASP8, PPARD, RRP8, STK17B, EFCAB7, B4GALT1, GEMIN5, TRAK2, ZNF75A, SRPRB, ATP1B3, LENG1, UNKL, LEAP2, CRTC3, HMCES, CDKN2AIP, ABI3, CGRRF1, MYLIP, LCORL, PRAF2, TGFBR3, IL17RA, MORC2, MMD, NCR3, NUP88, AKAP1, PIK3IP1, SLAMF6, GPATCH4, ZNF821, SAR1A, TEX10, DHX36, ENTREP2, TSC1, CMTR2, NT5DC3, CD55, AQR, MLLT3, ATG2B, LDAH, MIGA2, RESF1, MDN1, PIAS2, IL3RA, NEK1, DGKD, IFIT3, IFT122, MECP2, RAD1, TSC22D1, CLDN15, IRF7, TULP4, FUT8, AXIN2, FBXO32, TXNDC5, RUVBL1, DNAJB1, CIITA, PPP1R3F, IL4R, TUBA4A, BDP1, APBA2, LLGL2, HINFP, ZNF573, TTC19, KLRD1, RGS2, IPO9, ZNF714, CYP2R1, PCED1B, RMND1, KPNA5, STX7, GTPBP3, TRMU, CD160, ZNF780B, CNOT9, PBDC1, ZNF397, AACS, SRSF7, NLRC5, UBE2O, TRIM23, KLRG1, PITPNM2, SBK1, MMAA, CTPS1, CD81, H2AX, SOX4, CEBPZ, CFAP20, ATXN7, RASGEF1B, THEM4, SPNS3, RAD9A, HPS4, CNOT6L, SNTB2, PYHIN1, ZBTB10, LITAF, TASP1, MAP3K8, ZNF235, TMEM140, SPEF2, TRAPPC6B, ZBTB40, CYFIP2, HOPX, MDFIC, LMTK2, TRMT11, DIP2A, ZNF26, GBP3, SFXN1, PARP14, KLHDC2, ITFG2, GPHRB, ATM, CEP120, LILRB1, LEO1, C12orf75, ADGRE5, PGAM5, ATP8A1, CTSL, SCML1, HDDC3, MAGEF1, CEMIP2, CDC25B, SACM1L, STK26, ZBTB46, PLIN5, CDK17, CAMKMT, CCP110, P2RY8, AOAH, FCGR3A, DUSP14, MRFAP1, SYTL3, SSBP2, ZBP1, SMC4, DPY19L4, IER2, CXXC5, ZCCHC2, RBL2, ARHGAP9, NUP35, ITGAX, EPM2A, TENT4B, NEIL1, NUP50, ALYREF, SH3YL1, IGF1R, NF2, SRSF1, CSKMT, ETAA1, CCDC174, SECISBP2, HERC4, PAAF1, MUTYH, EZH2, ATN1, LILRA6, CCDC66, PAICS, ASTE1, KANSL2, GZMM, GYPC, TTLL5, IGLL5, DCAKD, HLA-DPB1, UCP2, DTWD2, RAP2C, LPCAT1, NUCLEOLIN, OBI1, NUP155, CCNH, CCDC137, PSD4, PIM1, POLR3E, NUP160, TCEA3, CSAD, HOOK1, ZNF276, HYLS1, ADGRG1, CACNA1A, ZNF546, PLAC8, SPRING1, UBTF, TSLIG3A, AKTIP, FBXO5, MSMO1, LNPK, TBCB, XCL1, EPOR, KIFBP, SELENOI, APOBEC3A, TNRC6A, ZBTB37, MAGED1, SLC25A53, FBXO3, SIRPA, VAV3, AASDH, PSME4, FBXW7, TFPT, VNN2, RASAL3, TAF7, ZNF420, IFT38, AP3M2, ERP27, PCGF6, LPP, OSBPL10, ERO1B, PDE6B, LPIN1, BRCA1, XCL2, ANP32E, HERC6, DNAL1, BROX, MFSD8, PLXNC1, PTTG1, LEF1, TNFRSF1A, ERAP2, RCC1, ZNHIT2, CCDC92, ULK3, ZMYND11, ZCCHC4, NFE2, LMAN1, PMAIP1, TMC6, ORMDL3, PRKCH, N4BP2, NCOA4, ARID2, FAM222B, CDKN1B, ZNF707, MTA3, CCDC88A, TFAP4, PLCL1, DGKA, KLHDC7B, NSD1, PUS3, ZNF880, MCTP2, NEXN, CD40, ANKRD44, HLCS, YPEL5, CERS4, RASA2, ZNF761, CD3G, USP53, ZNF335, ARRDC5, PDZD8, PROSER3, PPME1, SACS, ADHFE1, KLHDC4, PAM, L3MBTL3, CMC1, PAFAH2, CST7, HOMER1, SRRT, C1orf162, PITPNC1, NFATC2, TMSB10, OTUD7B, FCAR, LONP2, TUT4, CCDC25, HARBI1, TRMT10C, HERPUD2, MNAT1, PLAAT3, ABHD5, CHMP7, ELP2, RPAP1, PRXL2A, VRK3, SLC41A1, ATP2B4, KIAA0586, FAM8A1, NDUFB10, GCC2, PRDM15, MRTFB, PLEKHB1, TNFSF10, TRIM52, NAA16, CSNK2A2, SUPV3L1, MAFF, REV1, LIMA1, MCM3AP, PRSS23, GADD45B, CX3CR1, CEP41, RCL1, TMEM106C, RBM48, NVL, NKRF, HLA-DRB1, LYAR, ODC1, ALMS1, PIP4K2C, MYC, NCOA3, DGKQ, TC2N, TYSND1, HENMT1, NUCB2, FMNL3, TSHZ1, ABRAXAS1, TMIGD2, CCDC152, CBX6, CEP162, ZNF302, GNPDA2, CEBPZOS, GTF3C1, ING5, KRR1, GALNT3, RASAL2, PPP1R2, CCDC127, NUDCD3, POLE, HLA-DPA1, LIAS, MX1, LASP1NB, PDE3B, AGTRAP, CNTRL, GZMB, GOLGA8A, PSTK, NCK2, KANTR, PLEKHA1, TTF1, UNK, NPRL3, TRPM7, CCDC82, MDM4, NAP1L4, C2orf68, KLHL28, EHD1, CHI3L2, PLEK, FOXO1, NPRL2, EFHD2, NRIP2, SPATA33, STRN3, PLAAT4, SENP3, JADE2, LIG1, BEX3, BCL9L, EIF2AK2, SINHCAF, VRK1, CCDC85C, ORC2, CCDC200, TRDMT1, SLCO3A1, KLRF1, ATXN7L1, CHST2, TMTC3, ZNF789, PTMS, NAE1, CHORDC1, ZNF331, KAT7, SERINC5, ZNF180, LCLAT1, PRC1, PCYT2, BTN3A1, PIGU, MTRF1, WDR3, BICD1, MFGE8, MARK4, DNASE1, SETD4, BCL11B, BNIP3, METTL3, HDGFL3, CCDC91, S1PR5, PLEKHM3, LAMP1, SWI5, MPPE1, ZFAND5, APOBEC3G, BICDL1, PPP1R3E, ZDHHC13, SHFL, HELQ, PRKCA, PRR5, KCTD7, GCA, TFDP2, MRFAP1L1, SGTB, IFT88, DBF4, SBNO1, CSTPP1, MOAP1, BCLAF3, FAM117A, AK3, CFL2, ARHGAP12, ZNF875, ITGAM, WDR55, SETMAR, RGPD5, CBX5, ANKRD37, RAB2B, OCIAD2, H4C3, DHRS3, TMTC4, TSGA10, DGKH, TRUB1, PEX14, USP11, NAALADL1, ZNF286A, ZNF107, TMEM168, CEP68, LMF1, TNFRSF14, BIN2, BRAF, CDIN1, TIMM44, CENATAC, BCL2A1, PRPS2, ZNF680, POLG2, STARD4, LRRC7, RABEPK, UTP25, GARRE1, GMNN, VPS37B, KMT5C, PRH1, GIMAP7, APBB1, CLIC3, GPR174, MYO19, ATP7A, PTGDR, EXOG, AGAP2, KCNA3, SLA, SPRYD7, EED, TIGIT, SLC51A, DGCR8, SKA2, TRAT1, CST3, HSPH1, JAKMIP2, EGR1, ZSCAN18, MEX3C, DFFB, TUBGCP4, CCND3, ARHGAP25, RAB39B, POMT1, F11R, PPP3CA, ATF7IP, CDC37L1, GLMN, STAT2, BST1, NPIPB13, PIGL, SYNJ2BP-COX16, PLGRKT, LGALS1, AK5, DDIT3, APOL2, RABL2B, ACSF3, MIS12, PUM3, PCNX1, PATL2, RBM34, PCNA, GNLY, HSF2, MVK, PECR, BLVRB, SERF1A, DPH5, RECK, KHDC4, FRA10AC1, POU2F2, BLOC1S4, STK39, FAM153A, CEBPD, SHPRH, ZNHIT6, NOL4L, GPM6B, SGK1, IFI27L1, LRRC23, MTSS1, CYP51A1, IFI6, ZNF692, ASF1A, SEPTIN11, TMEM63A, ITK, PHF7, ADCY9, DGKE, ALDH1A1, SPIN2B, CCR7, MAPDA, PCBP4, GOLGA8B, PPP2R5C, MAD2L1, ZNF274, ATG2A, DFFA, UXS1, KLF10, TSEN2, PLCG1, F2R, GATAD2B, METRNL, MBD5, RBL1, AK1, UBR1, CFAP97, NEDD1, CXCR4, PARP15, MTPAP, CD8B, MGAT4A, RFC5, CDC23, ZBTB35, HIVEP3, CNOT3, XPA, PWP2, STX10, NUDT19, CDAN1, TNRC6B, ZNF345, PRIM1, GFOD1, JMY, ANAPC1, ORC5, MSANTD3, RAP1GAP2, TRPS1, CEBPB, GDAP1, INTS2, IGSF8, MCM4, WDR76, TTC38, CD27, TTC3, SREK1IP1, CYP20A1, ZNF596, RETREG3, NKAP, ZKSCAN8, ZFPL1, OSBPL3, STRBP, ZNF790, ANKRD36B, SPRTN, ACBD4, RUBCN, RBM12B, ZNF260, PPM1N, ATG9B, ASCC1, S1PR1, CACNB2, ATP6V1E2, AGFG2, WHAMM, HMGN5, ECHDC2, CD3E, ZC3H10, BAHD1, SQLE, YIPF4, TXNIP, TRIP11, BTRC, GALK2, RBBP5, FXYD7, DNAJC11, SLC2A11, FBXW4, AP4S1, CTSW, LAIR1, RUFY1, ZNF738, ARRDC3, IGSF6, SLC25A42, SLC30A7, AIF1, TENT5A, FBXW8, ADARB1, OXNAD1, ARL13B, GOLGA3, FCGRT, FLNB, CAMK2D, PLXDC2, SH2D3A, COQ7, ZNF227, ZNF264, ZNF34, MSI2, CTNNB1, ATF5, ANPEP, FAM117B, NOC3L, ZNF740, COIL, YJU2B, KCTD10, GBP1, CLOCK, XYLT2, CEP290, PDCD7, YES1, PGGT1B, SUSD3, USP20, GCNT4, HSD17B7, SLC25A30, THUMPD1, SEC24C, PCMTD2, SYNGR1, C12orf43, CYLD, METTL17, EID2B, TRIM56, CTCF, RNASEH2B, KLHL27, ARHGAP10, HDHD3, KNTC1, C1orf21, EIF5A2, JHY, GPR155, LANCL1, OGFRL1, KIF21B, POC5, PDCD11, SSX2IP, JMJD7-PLA2G4B, TRMT13, ARHGAP18, CEP152, FICD, COX11, USP24, PRMT2, GPATCH8, ASXL1, MDM2, REST, LAP3, FAM169A, C1orf174, CTU2, GNL1, TYROBP, ZNF652, BRF1, SERAC1, MGA, BATF, ZNF407, STK17A, PRPF39, NEU1, SLC24A1, CD244, FCGR3B, CROCC, LIN54, RGS18, EXOSC8, RBM6, AGK, PJA1, ZAP70, ST3GAL2, ATG12, HLA-DQA1, OGFOD1, FRYL, SLC16A10, SQSTM1, SESN3, BPGM, EEIG1, ANKRD26, ZNF431, ALG9, MAP4K1, GALNT11, RNF115, LIN7B, GNG7, GSDMB, PSMA1, LINS1, SLC38A2, HSH2D, ZNF814, FHIT, POMGNT1, SYAP1, ITGB2, DDX6, ZNF544, CD300E, LIX1L, RINL, OXCT1, CEP95, ADRB2, MAN1C1, FLYWCH1, LRRN3, WBP4, BDH1, STAMBPL1, CLEC2D, GDPGP1, TMEM220, DYRK2, YBX3, KLRC4-KLRK1, MT2A, CALCOCO1, PGRMC2, PRKACB, STIM2, ZNF200, ANKRD46, MED23, SYT5, EYA3, ZNF12, PTCD2, STAT5A, USE1, AIRIM, KIF21A, STAT4, CSTF1, TMEM106B, GPR180, IL6ST, PRKD2, TLN1, ZFAND4, NRGN, FBXO22, RASGRP1, SEC22C, SRGAP1, PDLIM1, ARMH1, EIF1AD, PKNOX1, RICTOR, SERTAD1, CITED2, DTHD1, PURA, ZNF383, COQ6, GK5, RGPD2, CD320, TMEM161B, CENPK, FKRP, BASP1, APLP2, THAP6, RCN2, UBFD1, IFT74, RRP15, OFD1, SRFBP1, CREBZF, NAPB, GUCD1, PUS7L, MIDN, CD46, BTBD19, FAN1, ABHD17A, ZNF493, DYRK1A, C9, ZNF354B, TUBA1A, TRAF3IP3, AKNA, PLEKHA2, G3BP1, NAP1L5, DYNLT2, ZNF250, CEP135, PEX26, SYNGAP1, PCNT, ARID4A, REV3L, ANKRD23, UPF3A, LMBR1L, CMSS1, SPSB2, INSR, PTPN12, SPICE1, VGLL4, SEC22B, TMEM33, TBC1D10C, CPAP, PMS1, RGPD3, TUBD1, OTULIN, TECPR2, AKAP7, PEAK1, ACAT1, DYNC2I1, PTPN22, CCDC77, CCDC34, ACO1, CARF, FBXO44, AGL, ZFP62, ZNF557, GIGYF1, GSN, PATJ, C2orf69, ICA1L, AREG, LAX1, PRXL2C, YPEL1, XRRA1, TLR1, MTMR9, SYT11, BSDC1, ZNF468, C1orf35, PUS10, MPHOSPH10, RAB27B, TBC1D31, CDC42EP3, KNOP1, ZNF813, RPRD2, PHACTR4, ZFP14, RBM4, CD302, NOG, PTBP2, CEPT1, SAV1, AK9, GRAMD1A, MAPK13, POGZ, CENPL, LGALS3BP, SLC27A5, PDE5A, ADGRL1, TBC1D19, TDRD3, RIMKLB, CNPY4, TOPORS, ACTB, ZNF91, LRATD2, CCDC138, AGPAT4, NELL2, LMBRD2, HIRIP3, DCXR, FSAF1, ESCO1, PADI4, OTUD3, SCAI, FBXO21, KIZ, DDX60, TCTN3, SLAMF7, ABCD4, BUB3, RRP1B, MCPH1, ADAM17, CAPRIN2, NSD2, HLA-C, UBA6, MTX3, FANCF, MATK, MCEMP1, TMEM68, CCDC28B, ARHGEF9, MAGEH1, RFXAP, RRM1, GKAP1, GNB1L, UMPS, SLA2, NCAM1, ZNF84, PARP16, TRMT61B, TMC8, APC, RNF168, FZD3, GAMT, RAB22A, DMXL2, RSRP1, GAN, LRRC8A, CDK5RAP2, CCNT1, BRCA2, SLC35D1, GBP4, SMC6, STX2, ZNF92, MAP3K7CL, TYW3, EBP, DOCK5, SDF2L1, PCSK7, ZMAT1, PALM2AKAP2, NPC1, RALGPS2, AKR1C3, BRMS1L, TCF7L2, DCAF16, NAA15, MAPKAPK5, DCUN1D4, EXOC8, TTC14, ZNF600, DENND4C, RHOC, RNF19A, CYP4V2, FAM76A, CEP85L, ZNF10, HIPK2, TBX21, PDE7A, RGPD4, CHD3, HNRNPH1, RGS3, SPATS2, NR2C2AP, TRMT44, NCF1, LBH, TOP6BL, TCAF1, AAK1, TYW5, SPTBN1, ZMYND8, ZNF793, MARCHF1, NUP43, CHCHD6, RNPC3, NCAPD3, USP47, CYB561D1, ZNF141, ZNF273, PHF1, PM20D2, FXN, ALG10B, WDR54, PRDM2, GIPC1, GZMA, ZEB2, WWP1, THOC3, CLK1, TIMM21, TRIM35, TMEM187, GMCL1, ZNF266, PARD6B, ARMC5, SUMF2, GNG2, LTBP4, LDLRAP1, TRIM66, TGFBR1, NMT2, TSPAN14, ZNF562, MSL2, SMARCA2, STX17, ITGA6, COG6, GPHRA, FAM177A1, UHRF1, EIF3E, NEMP2, PLCE1, RNF144B, DDHD2, TARS3, TMEM245, OGT, ENG, PPP2R5E, ASB1, BCL7A, ZSCAN25, AHI1, RBM19, FKBP5, MFAP1, IFNGR1, ITGAV, FCHSD1, NOP58, ZNF429, DDX18, MTERF4, SSBP3, TCF4, N4BP2L2, FEN1, PPOX, CD63, AFF3, CD8B2, SETD1B, ITGAL, JRK, ZNF224, EDC3, TPST2, TERF1, CRACR2A, HDDC2, CAD, EIF4E, IMMP1L, FBLN5, NME1, PRR5L, GZMH, TMEM209, KLHL9, SMURF2, HELB, AGO2, SCML4, PYROXD2, TTC16, SEMA4C, RPTOR, TRMT2B, ZNF567, NSRP1, ANKRD54, CACUL1, MINDY2, SULT1A1, PTGDS, ZNF117, SLC25A32, BCR, ZNF844, TAF3, SLC38A1, PTCH1, MXI1, GPATCH2L, SLFN5, USP42, TUBGCP6, SVIP, CAND1, ZNF426, SFMBT1, TRIM73, APOOL, ANKRD36, ZBTB49, SLC25A4, LRCH3, MOSPD1, FAM217B, EDEM1, SESN2, DTNB, RP9, PTPRJ, CLMB, SLX4IP, GOLGA1, THEMIS, KLRC1, CAPS, BAG4, CEP78, RBM26, EPB41, MAGED2, SLF1, RIC3, SERF1B, KDM3A, PMS2, SF3B3, ARGLU1, ANKRA2, ICE2, GSPT2, TTC12, CRTAM, SPAG1, ZNF419, IGFBP7, TM7SF2, ANKAR, MOSMO, TSPYL2, KRABD4, RAD54L2, OASL, ZNF783, FHIP2A, CC2D1B, IL18RAP, ARID4B, ATXN7L3B, RASA3, CBX7, BRD7, MYO9A, PER2, UQCC6, BRWD1, ASB7, SENP2, ZNF552, PAN3, IDNK, THRA, DMAC2L, SIDT1, SORL1, HEXIM1, LPAR6, POLR1A, PPM1K, CDK2AP2, SPAG16, KRIT1, ANKS3, FAM149B1, DNAJC27, C2CD3, CD226, CEP89, AEBP2, HEATR6, UBE2J1, PCYOX1, PFKP, TMEM107, RAB33B, ZSWIM9, RNF43, MIDEAS, LCOR, NTMT1, LY9, HYCC2, PTGR2, TUBGCP5, TAF8, ATAD5, ABHD18, NIPAL3, B4GALT4, MTERF1, RAB11FIP1, POGLUT3, KRI1, TSPYL1, DOCK10, KIF20B, TLR2, IFITM2, ZNF611, CD7, BAG2, CXorf65, UGCG, MCM6, TLE3, NCBP1, DDX24, TSEN54, RFLNB, ZBTB44, FAIM, CD300A, TXLNG, GPX7, ZNF248, CBR4, SLC9B2, MYO1F, P2RY10, TSPAN32, FOCAD, PTPRA, ITGAE, RBM38, TRABD2A, ZMYM1, HEXD, IRS2, NPAT, EME2, ANKRD52, ZC3H8, NDUFAF4, KLF12, ZRANB3, TRANK1, RBM43, FLNA, DDHD1, AKAP9, NOL11, MIB2, METTL16, RGS9, CCDC14, CSGALNACT1, MARCHF9, CD74, PPP3CC, BBS2, NF1, RHOH, BTD, CRELD1, GABARAPL1, CCDC144A, CD8A, MBP, ZBTB1, APP, ZNF708, ZC3H14, ZNF518B, ZC3H12A, RNF170, CNOT7, TMEM204, ZNF606, FAM227B, RPUSD2, QTMAN, CD2AP, UTP15, CCL5, ZBTB20, KCNMB3, NKG7, MX2, GIMAP1, CRY1, RAD52, METTL14, EEF1AKMT1, CTC1, RALGDS, SPON2, FBXL20, HAUS8, ZNF529, TLK1, CFDP1, CWC22, IBA57, WRN, MSRB2, CDC37, UVSSA, SOD1, MIS18A, ACVR2A, USP8
Column: mmc2.xlsx-T09_markers_-_all_T_cells-down

Genes (10): LIMS1, PDE4D, MAF, LTB, USP10, GPR183, TNFRSF4, AQP3, GRN, KLRB1
Column: mmc2.xlsx-T09_markers_-_all_PBMCs-up

Genes (337): RGPD4, GCNT4, OGA, PECR, GPR155, CHORDC1, PRR5L, ARHGAP18, SLF1, CWF19L2, FHIP2B, KIAA1586, ZNF439, STRN3, ARID3A, SLC38A2, SELL, SNRK, RFC5, KCNA3, MTMR9, ZNF117, PIGN, USP24, TBX21, NOL11, CAPRIN2, ZNF276, ITK, ARID4B, ANXA1, ZNF493, SLC39A10, RGPD2, H2BC15, L3MBTL3, PARP14, PHIP, GFOD1, ZCCHC7, BRCA2, DDX52, CD8B2, PADI4, PTTG1, ITGB1, FAM110A, POU2F1, ZNF16, RASGRP1, CCR4, PURA, HARBI1, DBF4, SETD5, TUBA4A, EEIG1, RNF125, BRCA1, FCHSD1, SLC20A1, ZBTB35, IFI6, TRMU, SRFBP1, CLN5, CDK17, IFITM2, SLC16A7, ACSF3, PTCD3, MIGA1, SOX4, IRS2, BRAF, MED19, STAM, EPB41, GOLGA8A, ANAPC1, CD8B, GBP1, RHOBTB3, ZNF790, FAM117B, LLGL2, KLHDC4, ADGRE3, LGALS3BP, EDRF1, CSNK2A2, FBLN5, RNF115, BTBD9, GOLIM4, ARHGEF9, ZBP1, RAP2C, APBA3, AP3M2, ZNF397, SEPTIN11, PCSK5, CCDC50, JMY, CRIM1, TTC38, TARBP1, ACBD4, ANKRA2, ATXN7, KIZ, PRDM2, MIDEAS, ARRDC5, TTN, TSPAN3, SFXN1, RGPD1, PITPNM2, FCRL3, EPG5, SLC2A3, RTKN2, IFIT3, CD38, LMTK2, UGCG, AQR, CD79A, DGKD, ATXN1, TTC14, FBXO32, ANKRD36, RBM26, TXLNG, PAM, FGFBP2, IPO9, GNLY, NAALADL1, NAA16, SH2D3A, LPP, BTN3A3, TNFSF10, CYSLTR1, MAD2L1, BCL7A, IL6ST, NLRC5, MPHOSPH9, PRF1, FCRL6, NUP160, TBL1XR1, PDZD8, FBXO21, SRRT, ZNF606, FRYL, ABCD4, RAB37, RAB11FIP1, NADK2, CTNNB1, AGO2, HINFP, HEXIM1, IL4R, ZNF260, GLUL, NKG7, SESN3, SZT2, PDK1, KAT7, ZNF250, BCL9L, GBP4, FXYD7, IGF1R, PCNT, ETAA1, CEP68, AVL9, MDM4, ZNF331, RNF168, IER2, PALM2AKAP2, TIAM1, RIF1, SYNE1, IL21R, DHX36, MTSS1, SLC20A2, PLCL1, RRBP1, IFI44L, OSBPL10, RINL, TNFRSF1B, SAMD9L, POLG2, ERP27, ZNF570, ACVR2A, SLC40A1, TRDMT1, MTERF4, PMAIP1, S1PR1, SIDT1, CDIN1, PWP2, USP47, EZH2, BPGM, STMN1, SGK1, SENP2, MDFIC, NOL9, TENT4B, CCDC14, CYP2R1, RALGAPA1, PRC1, EEF2K, EEA1, CCDC66, ISG15, NAF1, LPAR6, RAD9A, ZBTB37, MX1, ANKRD26, NEK1, WWP1, RBL1, ID3, CSGALNACT1, ADAM17, CXCR3, ZRANB2, TNRC6B, CASTOR1, MBTD1, TARS3, RRP15, ARID5B, PKNOX1, CD40, DDB2, STAMBPL1, CCP110, ASCC1, FHIT, PGGT1B, SORL1, JADE2, ZNF407, DCAF16, CNOT6L, LRCH3, DIP2A, RIPOR2, ZNF18, PEX14, CDKN1C, HLCS, TMEM63A, RGPD3, MAPK13, SCAPER, RNF216, SLC16A10, PIK3R1, CNTRL, CRIP2, SEC22C, PSD4, DMAC2L, HSH2D, RBBP5, DYNC2I1, BCL11A, KCNMB3, CCL3L1, ATOSA, LGALS1, BTG2, SQLE, FUT8, CRTAM, CRELD1, MSI2, IL2RA, TAF8, ABL2, GOLGA8B, KLRD1, ZNF830, IMMP2L, REV1, MAGED2, ARID4A, LRBA, IL2RB, TIGIT, EPHB6, MAPKAPK5, NIPAL3, P2RY10, GZMB, BSDC1, LRATD2, RIC8B, NKTR, LMNA, APP, MAN1C1, GPHRB, PRMT9, ANKZF1, DIS3, CDAN1, VNN2, NCOA3, YPEL1, ATG9B, TEX10, DAPP1
Column: mmc2.xlsx-T09_markers_-_all_PBMCs-down

Genes (106): CRTAM, SOX4, PCSK5, TGFBI, PLXDC1, ENC1, TXNL4A, RNF213, CARMIL1, F2R, CST7, LYAR, HOPX, ATP10A, ENO3, GZMA, GBP1, CTSW, LGALS3BP, MLXIP, ARAP2, SYTL2, RPS6KA2, GZMK, SLF1, SLC5A3, NUS1, FGFBP2, STAT4, EOMES, PECAM1, HCST, SYNM, ROBO3, ZEB2, KRT72, CD300A, CD200R1, FHIT, GBP5, FCRL6, STIM2, RRM2, SCD5, NKG7, TPST2, GZMM, APOBEC3H, PLEK, GNLY, ZNF683, MAN2A1, SLK, PTGDR, CXCR3, TBX21, PRR5L, MS4A1, TGFBR3, E2F3, S100PBP, ITGA4, CAND2, EDARADD, LRRN3, ITGAM, ARHGAP26, TGFBR2, MDN1, BACH2, INPP4A, ITGAL, YARS1, GRK5, CCR5, ITGB2, ARHGAP35, SLAMF7, ITGA6, NELL2, IFNG, MCOLN2, STAT1, GFI1, NIN, KIAA1671, GZMH, IL18RAP, VAV1, SNTB1, PACSIN1, GBP4, PARVG, CX3CR1, SAMD3, STOM, ADGRG5, BCR, LUZP1, NCALD, C1orf21, CYSLTR1, DHRS3, DTHD1, PGGHG, PRMT2
Column: mmc2.xlsx-Th1_signature-up

Genes (86): NIPAL2, TOM1, TIAM1, TNFAIP8, TBC1D4, DNTTIP2, ELOVL4, ICA1, SLC33A1, CISD2, FDFT1, ZC2HC1A, ELAPOR1, IVNS1ABP, BIRC3, HPCAL4, SIRAL1, IL17RB, CREBL2, CCR6, PI16, TUFT1, GLB1, MAP3K4, PES1, UEVLD, RTKN2, AMMECR1, LPAR6, ZBTB16, RARG, GABARAPL1, IKZF2, CMTM6, GNL3, USP10, MYC, BTF3L4, ZNF473, ANK1, MAF, FANK1, GALT, HPGD, PIM2, AQP3, KIF3A, OSM, SLC4A10, ADAM12, COPS3, CORO2A, TTC39C, CRY1, F5, KCNN4, FAAH2, TRIM35, CBLL1, NR1D1, TLK1, DAAM1, CFL2, NEFL, ARHGAP31, CISH, MAGT1, NABP1, CTSH, CCR10, CCR4, CTSA, YEATS4, THUMPD3, DDIT4, ZNF394, PKIA, SEPTIN10, IL2RA, STAM, PTPN13, UGP2, RAB3D, LSR, STXBP2, PHACTR2
Column: mmc2.xlsx-Th1_signature-down

Genes (182): SCML4, NDFIP2, ACE, P4HB, MYO16, HSP90B1, MYADM, IMMT, FUT8, SLCO3A1, SEMA5A, ADAM19, EDN3, CCDC86, F11R, IFIT3, OLA1, SEMA4D, ADGRE1, ANKRD18A, PLXNA4, VIM, IL11RA, LAT2, CYSLTR1, SELL, TNFRSF11A, SMAD5, GPR171, CADM1, C1orf162, PRKCA, CDO1, ACVR2A, HVCN1, GPR183, AKAP12, CD84, SNED1, CCR4, LMO4, ZMIZ1, ARMH1, KLF7, CISD2, PRR5L, GALT, IL5RA, TENM1, IL17RB, TNFSF10, GAB2, RNF24, EPHA4, HRH4, SUSD4, CTSL, ANKRD55, SRPRB, LMNA, ZNF365, GPR146, RASGRP3, GMPS, PTGDR2, NR3C1, DENND5A, DARS1, NRIP3, PLXDC1, CAPG, LPGAT1, CDH1, PIK3AP1, CD300A, PRNP, CD5, RFPL2, MRC2, CHGB, USP18, CAVIN1, TUBA1C, LDHA, AKR1A1, ANXA6, KRT1, RCBTB2, HPGDS, OSM, POLH, TIAM1, GLB1L3, ARHGAP32, HRH1, PTGER2, CD40LG, PTPRN2, ZDHHC11B, ADAM23, GCSAM, CNIH4, EPGN, SPINT2, ANXA1, TSPAN2, S1PR1, ZDHHC11, GPR155, ATF4, NIBAN1, HHAT, SPECC1, SORL1, GPR55, NCOA7, AXIN2, EEF1A1, ASPH, HM13, PDLIM1, ABHD14B, USP46, CSPP1, PI16, IL4R, ZNF624, CD79A, ZNF462, NEFL, ALS2CL, NEK6, NET1, NOS3, ITGA1, GOLGA7, GORASP2, TAGLN2, SLC2A3, FNIP2, TMEM200A, SGSM3, TPPP, EEPD1, SIGMAR1, KIF3A, ST6GALNAC1, CSGALNACT1, GDPD5, SEC61A1, NEFM, TESPA1, IL2, PARM1, ZBTB16, TOE1, TRIM2, FOS, RBMS1, GLIPR1, SLC40A1, GABARAPL1, EFHC2, CYB561, PKP2, CD82, STMN3, IL7R, GLUL, DNAJB9, DEGS1, PRKX, PRKD3, CLIP3, CD200R1, LSR, TRAT1, CCR8, FHIT, RTN4, EBF1, TNFSF11
Column: mmc2.xlsx-Th2_signature-up

Genes (160): PTPRM, FCRL3, EPB41L2, CERKL, IL18RAP, ZNF662, NUCB2, WHRN, CXCR3, LIMS1, PTPN22, TMIGD2, SLC4A10, TTK, ZBTB38, RARG, PRF1, TPST2, PHF12, ATAD2, RACGAP1, TMEM97, SNX9, CHD4, FHL1, GBP5, PAM, GSAP, AQP3, STAM, IL18R1, PDE4B, F2R, STOM, PLSCR1, HIF1A, GPR15, DIP2A, CHN1, CXCR5, NMT2, PERP, SERPINB6, IL12RB1, TOX, CTLA4, NCALD, EML4, ITGA4, FLT4, ATP10A, CRY1, PARP15, MBOAT1, IL2RB, IKZF3, PDE4D, YARS1, IFT88, CLEC2B, SEC31B, CAMK2D, CASK, ARAP2, CLDND1, IL23R, ADTRP, SLC12A6, SLA, STN1, CACNA1C, ARHGEF3, RIPK2, LAMA2, JAML, CCR6, TNFSF13B, ADAM10, PDGFB, ABCA1, GZMM, PRAG1, TRPS1, F5, TBC1D4, PTPN4, IGF1R, FAM107B, LRRC37B, B4GALT1, ZNF814, CBLB, SSH2, LGALS3, SSBP3, NSG1, RPS6KA2, CLEC2D, CDKN2C, KLRB1, FYN, TLR2, ZFP36L1, TENT5C, CDKN3, TIMD4, CEMIP2, BCL2L11, GLRX, GZMA, TPR, MAP3K5, CEACAM1, BMAL1, GLCCI1, TGFBI, TIGIT, NUAK2, UBL3, RHOH, TXK, KIF19, ALS2, COLQ, CXCR6, KIF2C, PLXND1, SESN1, NR1D1, B3GALT2, LBH, KRT18, RRM2, FOXP3, NKG7, ADAM12, CD59, MAN2A1, DNA2, MAP3K4, BIRC5, GALC, ZNF101, IRF8, TULP4, ABTB3, FCMR, GNLY, SETD7, PTPN13, MAF, CCR5, RNF175, TMEM45B, ARRDC3, ELOVL4, BORCS5, RORA, C1orf21, MCM2
Column: mmc2.xlsx-Th2_signature-down

Genes (488): CREB3L2, B3GNT5, SH2D2A, CLINT1, MAF, TOB1, CACNA2D4, FKBP11, MTRR, SMAD7, MCTP2, MIER1, B3GALT2, CEP112, SLC35E2B, SCD5, PRNP, GALNT3, LMAN2L, SPCS3, CCR6, EVA1C, LGALS3, NUS1, RASSF2, NIBAN1, MAP3K4, TANC2, GALC, P2RY14, LMO4, ANKRD12, CDKN1A, CLU, VSIR, CYB561A3, IL18RAP, AMPD2, SSR3, YWHAQ, RAB11FIP5, CLSTN3, RTN4R, ERN1, LRP12, SPOCK2, CHPF2, ABCA1, CD96, ADAM8, ADGRG5, DCTN1, SLC31A2, STK10, G3BP2, PTPN4, PAPSS1, CCR1, MOB3A, NFKBIA, CTSC, PDE4B, ELK3, SCRN1, STOM, IRF5, OSM, DPP4, EHD1, CTNNB1, ISCA1, LTBP4, USP10, DDIT4, PLEKHG3, MYO1F, UNG, MLKL, MYD88, ANKRD28, GPD1L, RMC1, HYOU1, PRF1, SEPTIN11, BCL2, ZFP36, CAMTA1, P4HB, GNPDA1, APOL3, ZNF652, SLC4A10, COLQ, DOLPP1, PPP3CA, RHBDF2, BHLHE40, MAGT1, CD101, RFX5, LPCAT4, FOSL2, CDC42EP3, USP5, BZW1, RAB29, PTPN13, ARF6, PCOLCE, SASH3, TMC6, CD151, SEPTIN10, CIAO1, YWHAZ, PDE4A, TPBG, CS, ZBTB16, AQP3, IFI44, CR1, USP46, RPS6KA3, RAD54B, PIP4K2C, EDEM2, RNF2, NCAPG2, REEP5, SLC35C1, MGLL, MGAT4A, FERMT3, CCR2, SESN1, PIM2, IL12RB1, PABPC1, PDCD4, LCP1, MYC, RORA, CTSB, VIM, LONRF3, IFNGR1, PERP, LAG3, LPIN1, RCBTB2, MYBL1, COL5A1, CFAP97, AGPAT4, FCF1, TARS1, GNAI3, CORO2A, LRSAM1, CDC42SE1, RARG, OSBPL3, PAG1, PLEK, TRIM46, TGFA, PBXIP1, UEVLD, TSPAN2, UBAP1, LARS1, GNG2, HIPK2, GLB1, ITGAE, TGFBR3, LPAR6, TGFB1, ZDHHC5, JAKMIP2, MKNK1, SLC20A1, SKAP2, LIMS1, SKIC3, NPC1, PPP4R1, DENND3, PLOD3, PFKL, PPM1D, ST6GALNAC1, ABCF2, CSRP1, SDC4, HPGD, IL17RE, PLD1, MTERF2, MB21D2, AUTS2, AIRE, RIPK2, ARHGDIA, DYNC1I2, TNFSF13B, KAT2B, KLF8, PTGDR, NEDD4L, LIPA, LMNA, ACE, RPN1, TRPV2, HLF, ATOSB, FOS, TSPAN15, PARP8, PIAS3, MIS18BP1, CACNB1, IL1R1, CARD11, CFLAR, C3orf18, RGS18, GPRIN3, MVB12B, TNFSF14, SYTL2, SND1, SEC61A1, RAP1GAP2, SMAD5, SIPA1L1, TGFBI, TMEM167A, SMAP1, THEM5, ELOVL4, EEPD1, FURIN, SLC16A3, KLRB1, MAP1LC3B, ENPP4, TANC1, RTL6, PLD6, HSP90B1, PPP1R15A, STN1, ANXA1, IKZF3, IL18R1, MIGA2, CALM1, EAF1, TCF25, WDR59, NUCB1, VAMP3, TPD52, MAN2B1, GFOD2, SPTAN1, DLGAP4, LMAN1, ARHGAP17, FRY, ANK1, SURF4, KDSR, TNFRSF18, STING1, ABCB1, HSPA5, ODF2L, G3BP1, PDE4D, RAB6A, CFH, DMTN, QTMAN, CLDND1, CCND2, CD28, TAF1B, NCALD, SNX6, PEPD, NCLN, AGO4, FUT7, ACOT13, PTGDS, ACTN4, SPART, PI16, IL7R, GAB3, MICAL2, ADAM10, WDFY2, TDRKH, SREK1IP1, C3AR1, TIPARP, BCL2L1, PLXND1, ID2, PFKFB3, MCAM, CRISPLD2, ABCD1, MPRIP, ARHGAP1, HELZ, ARHGEF39, KIAA1217, CTSH, FHL1, TMPRSS3, MGAT1, TCP1, SLA, ADAM15, GYG1, SSR1, MTUS2, IMPDH1, KCNN4, TOR1AIP2, FRMD4B, B4GALT5, EGLN3, CMTM6, RRP12, PER1, MPZL3, GK5, HSD11B1, JAML, AXIN1, FAM241A, CCT6A, NSG1, TAGAP, GPR15, KIF19, DYM, NTRK2, OGDH, REEP3, SCART1, SLC25A43, TNFRSF25, PPP2R2B, KCTD7, LAMA2, CCL20, SLC17A3, MCF2L2, OGFRL1, TPPP, MYO16, C11orf21, NHSL2, EHD4, EEF1AKMT3, RGS14, SCML4, ADK, XRCC5, KLHL28, VCL, CD40LG, MATN2, NR1D1, TARP, PDIA4, CAPN1, GDI2, MGAT5, CISH, COL5A3, ZC2HC1A, TMEM273, ZNF649, NMT2, TMBIM1, SOCS2, PMFBP1, GPR65, DYNLT3, ADAM12, PFKP, ATP2B4, CROT, CANX, RGS2, SLAMF1, MYO1G, HSPA9, TOB2, AASDHPPT, PRR5, CYP2E1, KIF21A, AFDN, MSC, EIF5A2, CD274, CLOCK, RHEX, CTSA, TRIQK, CTNNA1, ABHD13, PRCP, ANXA6, RUNX2, BLK, ZNF142, CCR5, SERPINB8, NT5DC3, CYTH3, CPEB4, HOPX, INPP5B, GNLY, FLNA, NTN4, CDC14A, DCAF1, ESYT1, NEO1, CALHM2, TMEM71, HYCC1, PRDM1, CYB561, USF1, B4GALT1, EPG5, TNFAIP3, RBMS1, IL4I1, SYNJ2, SLC25A24, CPNE7, MYADM, BMAL1, HK1, FOSB, CXCR6, STON1, CCDC184, ARL4A, CYP4F22, CLASP1, IL23R, ZFP36L1, SETD7, L1CAM, TMEM156, RORC, CHN1, UGDH, SOS1, ARL14EP, TANK, CRY1, PLCB1, GLUL, S1PR5, LTK, MGAT2, PSME3, GDI1, KIT, TRIM37, TMED10
Column: mmc2.xlsx-Th17_signature-up

Genes (229): ATP6V0E2, SAT1, GPR174, LIMD2, NR4A2, CXCR5, SAP25, RFC3, TTN, SLC8B1, MSRB1, ARHGAP32, MYL6B, DCTN3, FAAH2, RAB24, CD27, RNF220, TNFRSF10D, NOG, ZNF30, CRB3, C12orf42, TK1, PPIE, TIGIT, MRPL50, ZNF763, TUG1, CNIH1, XXYLT1, VNN2, CRTAM, ZNF253, RRM2, PRDX6, BNIP3L, SERPINB6, IL21R, CNKSR2, GATAD1, ZNF827, RASA2, PLAAT4, RINL, STRADB, MTERF4, NDUFAF5, FCRL3, TRPS1, GIMAP7, MYO15B, TECR, CD40, MRPL13, SLC17A9, DHRS3, CNTD1, ACTN1, PELI1, IL6ST, PRKD3, ISG20, DPH5, PIGC, ZBTB32, TMT1A, CDCA7L, ACP5, RIC3, LDLRAP1, FOXP3, CHML, CHD3, SFI1, BRPF3, MPI, RAD51, PRKAR1B, HMGN2, GRK5, CHI3L2, DNAH17, CCNB2, PLXDC1, STMN1, NDFIP2, STX8, SARDH, RGS1, TOE1, SEMA4D, PARVG, PIK3IP1, AKR1B1, CDKN3, TXK, RBM38, CCS, ARHGAP25, RNF175, SDF2, KRT72, DCHS1, CCNA2, PASK, FOXP1, HMGB2, LGALS9, CD38, COMMD9, IFT43, ERH, ARID5B, CASP8AP2, GRAP, ICA1, IGF1R, NEK10, NET1, RHOH, NUAK2, PUS10, C1QTNF6, FAM117B, C5orf63, P2RY10, DCTN6, ASF1B, CXCR3, LRIG1, HDDC2, PYHIN1, OARD1, OXNAD1, RIN3, ZWINT, SOX4, CYB561D2, TOP2A, TRPT1, LGALS3BP, CD79A, TENM1, TMEM106C, SUSD3, CASP6, PCLAF, TRIM59, SSTR3, CARMIL1, CCR7, GXYLT1, GPR155, TYMS, BEX3, TAPT1, ZNF101, SLC12A6, MKI67, PRKCB, DNAJC4, BCAS4, MED7, ATAD2, EPHX2, DCXR, NDUFAF1, LEF1, KLHDC1, TPR, MRPS6, DGUOK, GAL3ST4, SESN3, ZFP91, ANKRD55, EDAR, GPA33, GRIK1, CD7, TNFSF11, GYPC, FCMR, SULT1B1, OTULINL, FCER1G, PDIK1L, SPINT2, KIAA2013, MEA1, CADM1, ANKRD36B, GIMAP2, SIRAL2, PECAM1, DGCR6L, ENGASE, EPB41L5, ID3, KLF2, STAMBPL1, HVCN1, TAFA2, GK, HRH2, TBC1D4, ZNF154, KNTC1, HMGN1, CCDC141, HIP1R, PITPNM2, OCIAD2, NINJ2, MAGEH1, MMAB, PHLDB3, AFF4, LMBR1L, DHFR, SELL, MPHOSPH6, BCL2A1, TFB1M, ZNF57, RGS10, TM7SF2, PLEKHA8
Column: mmc2.xlsx-Th17_signature-down

Genes (99): ANKRD36B, FYB1, DCBLD1, CDK5R1, TMEM156, MAGEH1, TNFAIP8, TMEM45B, RHOH, AP3M2, ZBTB38, MAP3K5, AQP3, ACP5, RAPGEF6, MAN2A1, CXCR5, SSH2, SERINC5, ZNF101, BLVRA, TOX, DENND2D, SPON1, ELMO1, TTC39C, CD59, CEMIP2, NAB1, TENM1, OFD1, TLK1, TSHZ2, EOLA1, TIGIT, ITGA4, DZIP3, TLR1, HAUS8, LMO7, NUCB2, ICA1, DGKA, LDOC1, PDGFB, SNX29, DNAI2, GAS6, RASSF6, HIVEP2, RIC3, ST8SIA1, GLMP, IRAG2, FYN, TPR, IKZF3, PIM2, GPR183, TCF7, GZMM, NIPAL2, TRIB2, TRPS1, LIMS1, FKBP5, KLRB1, CASP8AP2, HPCAL4, MGAT5, APBB1IP, VSIG1, GLCCI1, PCNX2, ANKRD55, IL6R, PLAC8, CLEC2D, KCNN4, FAAH2, TBC1D4, FCMR, CD27, TULP4, RAPGEF1, SMCO4, HIF1A, TIFA, MAF, APIP, TXK, ARHGEF3, PASK, SIRPG, MBOAT1, NR4A2, BORCS5, CERKL, MAP3K4
Column: mmc2.xlsx-Tfh_signature-up

Genes (197): NEFL, ITPRIPL1, SYNJ2, PPTC7, SNX10, BHLHE40, CYSLTR1, SEPTIN11, TOB1, GPR132, TPD52, MLKL, CX3CR1, SH3BP2, GAB3, MB21D2, ERI1, LOXL1, CAMKK1, PTGDR2, CDKN1A, SORL1, MEOX1, GLIPR2, RIN3, KLF10, TMEM273, BCR, P4HB, SSH3, CCDC88A, IL4R, TP53I11, HPGD, FOSL2, LYPLA1, SAMD3, PTGER2, FNDC3B, ARRB1, CARD19, TSPAN32, PDE4A, CSGALNACT2, GPR65, CREB3L2, HOPX, FHIT, PTPN7, PRR5L, PPP4R1, RUNX3, TTN, GALNT3, ZDHHC11B, CCDC141, CD8A, YWHAQ, SESN2, JAML, ZDHHC11, PI16, TNFAIP3, CD200R1, PTTG1IP, NCAPH, C11orf21, ANKRD28, GALNT6, LAT2, ABHD15, SLC25A24, GABARAPL1, RNF175, ACTN4, UGP2, SFMBT1, CSGALNACT1, STX1A, SATB1, CTNNA1, LRRN3, FOXN3, SURF4, OSM, ID2, PERP, HSP90B1, MVB12B, IL17RB, AUTS2, LAG3, GPR146, NT5E, CANX, AP4M1, SGSM3, LMO4, CD101, GLUL, SLC14A1, HLA-DRB5, EDARADD, PRNP, MYO16, FUT7, TPPP, CCR10, STX3, CCR2, SNED1, PLEKHG3, CALHM2, PCNX1, CD79A, SUSD4, FECH, RGS1, TRIM3, ITGAM, TRABD2A, TTC16, SYTL2, TMT1A, ADGRG5, SAMSN1, TLR5, TNFSF10, ZFP36, CALCOCO2, VCL, JAKMIP1, MZT2B, PRKAB2, GPR55, FRY, ZBTB16, SEC61A1, NFYB, GNPAT, DPP4, FAM193B, IKZF2, ERN1, TGFBR3, CLU, NEK6, RBMS1, MYO1G, EHD4, STAT4, SDC4, PRF1, PRDM1, NDFIP2, ADAM8, HERPUD1, RTKN2, DCP1B, GDPD5, PLLP, HS3ST3B1, DUSP10, UTP15, LGALS1, CCR8, CCR5, NHSL2, RAB6A, HVCN1, NUS1, DNAJC18, C12orf75, TSPAN2, LMNA, PRPF6, ZBED4, PSTPIP2, ZNF365, SUOX, CDK6, MSC, CADM1, ACVR2A, CYB561, RAB5A, TFRC, FARP2, SYTL3, SLF1, ZBTB32, NIBAN1, TXNIP, GPR68, KLF8, CDC42EP3, RXRA
Column: mmc2.xlsx-Tfh_signature-down

Paper: PMC7966680 (part 2 of 3)
